Gene lists read by software from the paper's tables and supplementary files (Rummagene). Names were converted to human gene symbols, whatever the organism studied; row order is not kept.

Genes (618): IRF4 JUN POU2F3 HES2 RORB ZNF324 MZF1 MIXL1 CEBPG CREB1 BCL6B ZNF213 MEOX1 HIF1A ZNF384 ATF3 FOXD1 POU5F1 ZNF460 PBX1 ATOH7 PLAG1 CREB3L4 PGR PAX9 HNF1B RAX2 ELF4 ZNF257 SOX4 IKZF2 JUNB ZNF708 RORA ZNF75D EGR3 FLI1 HOXC11 ETS1 MYBL2 ZIM3 CEBPD ZSCAN29 TBX15 SREBF1 SOX13 HIC2 HOXA6 IRF6 TLX2 GATA4 MYF5 GATA6 GSX2 SIX2 ZNF582 EMX2 KLF15 ZNF610 NR2F1 ETV4 TBP GRHL1 GCM1 USF1 SP3 RAX TBX4 E2F8 POU1F1 TCF4 TP63 FOXF2 PHOX2A ZBED1 SPDEF PITX3 E2F1 RARB ZNF766 DPRX GLIS2 SNAI3 TFAP2C HSF2 FOXD2 HOXC4 EGR4 ZNF528 TEAD4 LIN54 CDX4 POU5F1B PAX3 SOX15 MTF1 CEBPE ZNF214 ZNF76 CTCF TWIST1 USF2 VEZF1 TBX18 CREB3 POU4F3 BARX1 HOXB6 ZNF184 FOXB1 ATF4 TGIF2 FOXA3 ZNF263 NFKB2 FOXP2 TBX1 THRA ELK3 ESRRB FOXA1 TGIF2LX ZNF574 BNC2 CUX1 MLX E2F3 SP2 FOXC2 HOXA9 LHX9 BATF3 ZBTB14 NR4A1 ZNF816 ATF2 ZBTB33 BARX2 ZBED2 ZNF317 ZNF175 ONECUT3 MXI1 ZEB1 HOXB9 TBX19 POU4F1 HOXC9 IRF8 NKX6-2 OVOL1 HOXC13 SPIC NR2F2 ZIC1 CUX2 FIGLA HOXB8 NR1I2 ZNF667 ZNF784 ESR1 TFDP1 RXRG ZNF281 TCF3 GSC2 VSX2 DRGX ZNF677 MEIS3 ISX SP1 ARNT2 NFATC3 OLIG2 HMBOX1 INSM1 MYBL1 FOXS1 BCL11A ZNF93 MEIS1 TEAD2 HOXA7 TRPS1 ZBTB18 NEUROG2 NR2C2 MAFF ZKSCAN5 MYC GSC ZNF652 TCF12 POU3F3 ELK1 REL CEBPA POU3F1 HOXB2 PLAGL2 MGA NHLH1 MEF2B HESX1 ZNF530 ZNF707 ZNF8 ZNF148 PROP1 ZSCAN16 GBX1 POU3F2 HOXD12 TBX20 MAFK FOXP3 GLIS3 SPIB SCRT1 ETV3 FOXP4 TP53 SOX8 ASCL1 ZNF135 E2F2 ZNF524 NR3C1 TP73 ZNF320 TFAP2A ZNF684 HAND2 MEF2A ZBTB6 PITX2 TBXT NR1D1 POU4F2 VENTX PRDM1 GLIS1 CREB3L1 RHOXF1 ESRRA HOXB1 MSANTD3 BHLHE41 HNF4A ZNF740 IRF2 SOX9 NR3C2 CDX1 E2F7 MLXIPL ONECUT1 RFX3 PHOX2B FOSL1 SMAD5 LBX1 SNAI1 ZNF449 ETS2 MAX PAX5 GMEB2 NRL TEAD3 HOXB5 DMRTC2 CREM FOXC1 EGR2 BATF EBF1 NFIB PRRX1 BHLHE22 LHX5 TFCP2 TBX5 HES1 LMX1A ZNF140 ETV1 SP5 ZNF682 SP8 MYCN POU2F2 TEF ZNF354C HOXD8 OLIG1 ZNF16 GRHL2 NR5A1 FOXN3 JDP2 BACH2 TCF7L1 HOXA5 KLF12 LHX6 EMX1 GFI1 DBP ELF1 OTX1 ZNF341 ZBED4 HOXD3 HOXC10 HSF1 BHLHE23 NFATC4 PBX3 FOSL2 ZNF136 POU6F1 ZBTB7A NFIA NFE2 IKZF1 RFX7 PKNOX2 ZNF454 MSX2 IRF3 NR2F6 XBP1 SNAI2 ZNF416 THRB ZNF770 ZNF35 RFX2 ZBTB17 TFE3 ZNF680 ZBTB12 ZFP14 RXRB RFX5 ATF7 ZBTB7B ZKSCAN1 REST DLX1 RELA KLF11 NOTO YY2 PAX4 ZNF354A HSF4 BHLHA15 SOHLH2 PKNOX1 NHLH2 HES7 FOS ISL2 ETV7 IRF5 IRF9 NR1I3 BARHL1 ZSCAN4 KLF17 STAT3 ZNF331 NEUROG1 ZNF85 STAT1 ETV6 ZNF143 OTX2 UNCX MYOD1 RARA FEZF2 NFIL3 ZSCAN31 SHOX GATA5 NKX2-4 FOXH1 HOXD4 ETV5 HOXB4 PBX2 RBPJ MSX1 RUNX2 EOMES VAX2 MAF NR2C1 LBX2 ZKSCAN3 ZBTB7C HLF OSR1 NKX6-1 HOXA2 KLF13 GATA2 FOXI1 ZIC4 ELF3 PAX8 PRDM9 SREBF2 PRRX2 CEBPB HOXD10 HOXC8 KLF7 ONECUT2 FOXO6 ZBTB26 NKX2-3 HNF1A HINFP FOXA2 NFYC EPAS1 BHLHE40 TGIF2LY FEV SATB1 ZBTB24 EBF3 DMRTA1 KLF6 TBX21 RFX1 HEY1 ZNF418 POU2F1 HEY2 EN2 ZBTB32 TBR1 ZNF274 MEF2C HOXA10 RFX4 OSR2 ESX1 CDX2 LMX1B ZNF768 DUX4 SOX2 NR1D2 PDX1 PATZ1 ZNF189 NKX2-5 RELB TCF7L2 THAP1 ZNF692 NEUROD1 MYB ALX3 PAX6 ZNF382 ARGFX FOXK2 LHX2 ZNF417 NKX6-3 GATA1 RREB1 KLF4 EVX2 ZNF75A TCF7 HOXC12 KLF9 NFKB1 HOXB13 POU3F4 SRY KLF3 BSX TFAP4 EN1 HOXD11 SOX14 SP4 PPARG CTCFL FOXG1 MEOX2 NFYA SOX12 KLF2 ZNF24 MAFA PPARD BARHL2 HOXB7 ZBTB11 NFYB DMRT3 TEAD1 ZNF547 HNF4G ZNF343 ZNF410 EHF ELK4 HES5 PAX1 MEF2D TCF21 HES6 TFEC RARG DUXA FERD3L OVOL2 E2F6 NR6A1 GLI3 GBX2 DMRTA2 ZNF558 SOX21 NR4A2 ZNF549 OLIG3 GCM2 KLF16 TFAP2B MEIS2 DLX6 EGR1 TFAP2E SIX1 KLF10 TCFL5 HOXB3 EVX1 SCRT2 KLF1 CLOCK RORC VAX1 MNT ZSCAN21 ZNF701 KLF5 FOXE1 NKX2-2 POU6F2 JUND FOXO4 SOX18 ZNF211 ZFP57 ZNF282 ATF6 SP9 PAX2 KLF14 HOXD9 MITF TGIF1 TFEB SMAD2 GSX1 HOXA4 ERF BCL6 ESR2 IRF7 E2F4 FOXK1 MSC ETV2 BACH1 MAZ NFIX ZNF157 FOXL1 MYOG VSX1 ZNF669 ELF2 FOXP1 NKX2-8 TBX3 SMAD3 NFIC ZFP42 HOXA1 SOX10 FOXD3 SRF TBX2 PITX1 ZNF675 ZIC5 GABPA MYF6 HOXA3 MNX1 PROX1 RUNX3
Column: mmc6.xlsx-Sheet_1-SYMBOL

Paper: PMC12341620
